Gene lists read by software from the paper's tables and supplementary files (Rummagene). Names were converted to human gene symbols, whatever the organism studied; row order is not kept.

Genes (10): HNRNPA1 HSPA4 GAPDH YWHAZ NPM1 YWHAG RPS27A TUBB HSPA8 CTNNB1
Column: ECAM2022-3143733.nxml--Hub_name
Caption: for gout were HSPA8, VCP, HSP90AB1, HSPA5, HSPA1B, NFKB1, and STUB1. As shown in **Table 5**  Targets of corn silk for goutYWHAZ∗NPM1HNRNPA1HSPA8CTNNB1∗YWHAG∗RPS27AHSPA4TUBBGAPDH

Genes (6): CTNNB1 YWHAG HSP90AB1 STUB1 HSPA1B YWHAZ
Column: ECAM2022-3143733.nxml--Target_protein
Caption: for gout were HSPA8, VCP, HSP90AB1, HSPA5, HSPA1B, NFKB1, and STUB1. As shown in **Table 5**  Targets of corn silk for goutYWHAZ∗NPM1HNRNPA1HSPA8CTNNB1∗YWHAG∗RPS27AHSPA4TUBBGAPDH

Paper: PMC9586733
